Paper: PMC11142741
Gene lists read by software from the paper's tables and supplementary files (Rummagene). Names were converted to human gene symbols, whatever the organism studied; row order is not kept.

Column: jci-134-170125-s161.pdf-1-Ly6C
Genes (12): TOX, TNF, SLAMF6, IL10, IL17A, TBX21, HAVCR2, CX3CR1, TIGIT, KLRG1, IL2RB, CD69
